Paper: PMC6579985
Gene lists read by software from the paper's tables and supplementary files (Rummagene). Names were converted to human gene symbols, whatever the organism studied; row order is not kept.

Column: mmr-20-01-0292.nxml--Primer_name
Caption: was used for relative quantification (14). The sequences of all primers are presented in **Table I**  Sequences of primers and probesGAPDHForwardReverseFOXD2-AS1RRM2PHGDHCOL5A1FZD1EFNA4EPHB2FOXD2-AS1 probe
Genes (7): RRM2, FZD1, GAPDH, EPHB2, COL5A1, PHGDH, EFNA4
